Source: Rummagene, which extracts columns of genes from supplementary tables. Genes are given as human symbols even where the study used another organism, and not in the table's order.

Genes (12): CST1, ADAMTS8, ADAMTSL3, CLEC18B, SCUBE1, SLPI, CST2, ANGPTL7, CSTB, ADAMTSL4, IL18, NELL2
Column: fmolb-08-598427.nxml--id
Caption: genes (P-value < 0.05) were screened out as prognostic markers after univariate Cox analysis (**Table 2**)  The univariate Cox analysisCST1CST2IL18ADAMTSL4NELL2ADAMTS8CLEC18BANGPTL7SCUBE1SLPICSTBADAMTSL3

Paper: PMC8044946
